Paper: PMC12450565
Source: Rummagene, which extracts columns of genes from supplementary tables. Genes are given as human symbols even where the study used another organism, and not in the table's order.

Column: BNEO_NEO-2025-000685-mmc1.pdf-5-Unnamed_10
Genes (6): NPM1, DNMT3A, CEBPA, IDH1, SRSF2, IDH2
